Paper: PMC13542117
Gene lists read by software from the paper's tables and supplementary files (Rummagene). Names were converted to human gene symbols, whatever the organism studied; row order is not kept.

Column: 41467_2026_75770_MOESM1_ESM.pdf-2-Antibody
Genes (10): CASP3 GAPDH GSDMA GSDMC GSDMD GSDME HMGB1 PARP1 PDK4 SP1
